Gene lists read by software from the paper's tables and supplementary files (Rummagene). Names were converted to human gene symbols, whatever the organism studied; row order is not kept.

Genes (34): ABRAXAS1, AKT1, ATM, BABAM2, BARD1, BRCA1, BRCA2, BRIP1, CDH1, CHEK2, EPCAM, FANCC, FANCM, GEN1, MEN1, MLH1, MRE11, MSH2, MSH6, MUTYH, NBN, NF1, PALB2, PIK3CA, PMS2, PTEN, RAD50, RAD51C, RAD51D, RECQL, RINT1, STK11, TP53, XRCC2
Column: DataSheet1.xlsx-Table_S1-Table_S1_Genes_included_on_the_BRIDGES_panel
Caption: Click here for additional data file

Genes (33): ABRAXAS1, AKT1, ATM, BABAM2, BARD1, BRCA1, BRCA2, BRIP1, CDH1, CHEK2, EPCAM, FANCC, FANCM, GEN1, MEN1, MLH1, MRE11, MSH2, MSH6, MUTYH, NBN, NF1, PALB2, PIK3CA, PMS2, RAD50, RAD51C, RAD51D, RECQL, RINT1, STK11, TP53, XRCC2
Column: DataSheet1.xlsx-Table_S2-Unnamed_1
Caption: Click here for additional data file

Genes (15): ABRAXAS1, ATM, BRCA1, BRCA2, CDH1, CHEK2, FANCC, FANCM, GEN1, MRE11, MUTYH, PALB2, RAD50, RECQL, RINT1
Column: DataSheet1.xlsx-Table_S3-Unnamed_1; DataSheet1.xlsx-Table_S4-Unnamed_1; DataSheet1.xlsx-Table_S5-Unnamed_1; DataSheet1.xlsx-Table_S6-Unnamed_1
Caption: Click here for additional data file

Genes (9): ATM, BARD1, BRCA1, BRCA2, CHEK2, PALB2, RAD51C, RAD51D, TP53
Column: DataSheet1.xlsx-Table_S7-Unnamed_1; DataSheet1.xlsx-Table_S8-Unnamed_1
Caption: Click here for additional data file

Paper: PMC10544326
